Paper: PMC7352797
Source: Rummagene, which extracts columns of genes from supplementary tables. Genes are given as human symbols even where the study used another organism, and not in the table's order.

Column: cancers-12-01652.nxml--Protein
Caption: response, as inferred from The Cancer Genome Atlas – TCGA (https://www.cancer.gov/about-nci/organization/ccg/research/structural-genomics/tcga) is reported in **Table 4**  TCGA database results of genes mutated in colon–rectal cancer encoding for mRNAs associated with neoadjuvant rectal CRT responseEGFRLGR5MYCVEGFASTK11TYMSITPK1BIRC5
Genes (28): ABLIM1 ALDH3A1 AMDHD2 ARID1B ASAH1 B3GALT5 CBX1 CD177 CNNM4 DPYD ENSA ERBB2 FASTKD2 FTO GTF2E1 IFIT1 LDHA LSM12 MCMBP NECTIN1 PIP4K2B PVR RB1 SLC25A33 SLC5A6 TRMT5 TSPAN6 TYMP
